Paper: PMC13805896
Gene lists read by software from the paper's tables and supplementary files (Rummagene). Names were converted to human gene symbols, whatever the organism studied; row order is not kept.

Column: v1.xml-Table_2-Target_Protein
Genes (5): CCR3, ITK, MMP8, PRKCQ, S1PR5
